Source: Rummagene, which extracts columns of genes from supplementary tables. Genes are given as human symbols even where the study used another organism, and not in the table's order.

Genes (10): ARHGAP29 CD46 CLYBL CPB2 GAS7 MSH3 NAT1 PARP8 SLC17A6 TFF1
Column: KEPI_19_2392050.nxml-Table_2-Gene_annotation

Genes (21): ACTR3B ADARB2 CD46 CDK1 EPHA7 FGF20 LARP1 MOXD1 NAT1 NLRP9 OLA1 PARP8 PAX5 PHLDA1 POSTN SLITRK5 STAU2 TMBIM6 TRPC4 UPB1 UPP2
Column: KEPI_19_2392050.nxml-Table_3-Gene_annotation

Genes (8): ACTR3B EPHA7 LARP1 MOXD1 OLA1 STAU2 THSD7A TMEM106B
Column: KEPI_A_2392050_SM6885.docx-7-Protein

Paper: PMC11346548
